Paper: PMC8684071
Gene lists read by software from the paper's tables and supplementary files (Rummagene). Names were converted to human gene symbols, whatever the organism studied; row order is not kept.

Column: 12920_2021_1141_MOESM1_ESM.doc-1-Pedigree
Caption: genomic DNA sequencing with a depth > 500 X, the data amount was > **1**  Additional file 1. Table S1. Statistics of target region sequencing data. Table S2. Statistics of the paternal or maternal haplotypes ofthe fetuses
Genes (11): F2, F10, F8, F5, F12, F9, F11, F7, ATP5PF, F3, MAMLD1
